Paper: PMC10716145
Source: Rummagene, which extracts columns of genes from supplementary tables. Genes are given as human symbols even where the study used another organism, and not in the table's order.

Column: 41467_2023_43397_MOESM4_ESM.xlsx-Suppl_Table_4_BioD_WTvsZF2mut-Gene_names
Caption: b. In agreement with the in vitro data, the DNA-binding deficient ZNF524-GFP ZF2 mutant (C**1**)  Supplementary Data 1
Genes (555): ABCF1, NSD3, XRCC5, BAZ2A, PRKDC, POP1, RPS20, SF3B1, HNRNPK, SMARCB1, NDUFA9, VIM, RUNX1, GNL2, TAF12, HDAC1, CEBPZ, TOP2B, TFIP11, SNRPA1, TAF4, YBX1, RPS3A, PHB2, CUX1, HNRNPA3, SF3B2, YEATS4, EPC2, CPSF3, ARID1A, HSPD1, DHRS2, HNRNPUL1, TMEM33, DDX10, MAD2L1, RACK1, ORC2, JMJD1C, SMARCC1, PYCR1, CYB5R3, RBM3, ZC3H11A, BRMS1L, RIF1, NR2C2, RTN4, TOX4, RPL12, TCOF1, HNRNPL, RIOX1, RPS19, LRPPRC, RPL31, SUN2, MCCC1, RPS2, SPTAN1, RPL17, RFC1, BAZ1B, NSA2, MATR3, EBNA1BP2, RPL23A, SNRNP70, KANSL1, DSP, EWSR1, P4HA1, G3BP1, ACTN1, FUBP1, RBM14, DYNLL2, WDR43, YLPM1, LGALS1, EEF1D, URB1, NCOR2, PTBP1, COIL, DNTTIP2, HNRNPR, DNAJA3, GTF3C5, SPTBN1, HJURP, RBMX, CCDC12, CHAMP1, RPSA, NAT10, GTF3C3, HSPA5, NR2C1, SRSF9, ZMYM2, NOC2L, ATAD2, SF3B3, POLR1E, SAP30, WDR5, PUF60, ARID2, EP400, RPS25, CHTOP, SNRNP200, PNN, RUVBL2, PAXBP1, HELZ, C18orf21, OCIAD2, ENY2, PLEC, TPR, CHD4, ARID1B, ZNF524, DDX1, FAU, DNAJA1, MED8, MFAP1, RBM17, MTREX, TAF1B, PDIA6, THRAP3, ARGLU1, HNRNPF, C1orf226, CRNKL1, ZFR, PRDX1, PPP1CA, EIF4A3, HADHB, BEND3, EFTUD2, WDR82, CPSF7, LAS1L, RPS5, SF3A2, ATAD5, KPNB1, RPL29, GTF3C2, WIZ, PRPF31, CHERP, WDR33, YWHAZ, H1-1, NUP214, GAPDH, RPP40, IFI16, RPL3, DPF2, XRCC6, SNRPF, TPX2, TRRAP, MED4, XRN2, BRD8, PBRM1, RACGAP1, PDCD11, NOL9, ADNP, NOC3L, SNRPD1, SUGP2, PRPF3, TAF1A, TOP1, RPS3, VAPA, POGZ, GTF3C4, HNRNPA0, MCM7, ACACA, NUCLEOLIN, RPL8, ACTN4, MED1, HNRNPAB, HDAC2, NOP16, MCCC2, RPL18, PRPF6, TBL1XR1, CENPF, AHNAK, POLDIP3, RPL36, TASOR2, BAZ1A, SUDS3, SMARCD2, BRMS1, BRD7, PRPF40A, USP54, SIN3A, EXOSC4, SMARCA5, U2AF2, NIPSNAP2, PLRG1, DHX9, MYH9, GNL3L, TERF2, DDX23, FUBP3, EZHIP, NOL10, RPL19, SFPQ, EXOSC10, SYNCRIP, PPIH, PPP1CB, GTF2I, RPL7, SMARCA4, RTCB, DIDO1, RAE1, RPS23, CORO1C, SRSF2, SART1, INO80, RPL18A, ZMYM3, RPL36AL, NUP88, RPL15, SLIRP, TNRC18, DMAP1, HEATR1, ZNF326, HSP90AB1, TAF15, MTA2, NCBP1, RPL10A, BAG2, LBR, SNRNP40, NOS1AP, FYTTD1, MIDEAS, PRPF4, RPL6, RPL27, RPL5, SF3A1, NOP53, CANX, ERH, ZNF516, RFC2, U2SURP, KRT2, WDR18, THOC6, RPL37, PHF12, RPS16, ELAVL1, RPL35, HSPA9, DDX42, SNRPD2, EXOSC2, HNRNPC, KIF23, RPS18, RBBP5, NUDT21, GLYR1, RALY, SF3A3, PCCB, RBM4, SYMPK, JUP, ALDH18A1, HCFC1, MYBBP1A, RRP12, H1-0, ZBTB33, ZNF638, RPS15A, DDX51, SETDB1, TP53BP1, AHCTF1, VDAC2, RPS17, ZNF318, DDX17, KMT2B, SLC25A5, PCCA, SYF2, RPL28, PTMS, RPS7, VCP, UTP3, RPL13, GNL3, ISY1, RPS11, ILF2, DNTTIP1, POP4, CLTC, HADHA, RPL34, GTF3C1, KMT2A, RBM25, CCNK, BPTF, CABIN1, HNRNPH1, XAB2, DNAJB6, ESF1, RPS9, BCLAF1, TMPO, PC, DPY30, DECR1, HNRNPD, RFC4, HNRNPU, CPSF1, NOC4L, DKC1, DDX5, GATAD1, TRA2A, ILF3, SERBP1, RPL21, RPN2, RBM10, CPSF2, NOP56, ATP5PO, EIF6, PSPC1, SMU1, TEX10, HSPB1, SON, SH3BP4, NPM3, ATP5F1B, RPS14, ACTL6A, RTRAF, HSPA1A, RPL7A, SNW1, DHX15, RPL32, TUFM, BRIX1, MKI67, KIF20B, SERPINB12, EEF2, SIN3B, KHDRBS1, RPL4, ALYREF, TRA2B, CHD8, PARP1, DSG1, BLM, RPL23, EHMT1, UBN1, RPP25L, SF3B5, PRPF8, KANSL3, EPB41L5, AKAP8, SLC7A5, RPP14, PSIP1, HIRA, ZBTB9, SRFBP1, CDK9, SNRPD3, NOL7, RMP64, TAF1D, HNRNPH3, DNAJB1, DDX41, SRCAP, PCGF6, IK, ZNF148, MRPL28, PPHLN1, ACTG1, FUS, RPL35A, PPP1R10, MGA, AQR, ATP5F1A, TAF7, PCBP1, RBM7, APMAP, RBBP4, TECR, LLPH, CSNK1A1, KDM1A, SMARCA1, SAP130, TAF1C, RPL37A, GAR1, RPL38, RPS13, SMARCE1, RRP1B, ORC3, KAT8, SNRPA, RPS12, H4C1, PELP1, RUVBL1, AATF, RPP30, RPP38, MDC1, RPL27A, ACIN1, SAP18, EXOC3L2, SMARCC2, RNF2, BCL11B, SERPINH1, RPS4X, RPL11, FIP1L1, CDC5L, ATP5F1C, TAF6, SMARCD1, UCHL5, NUP98, FLNC, CDC73, PPIB, FTSJ3, PHB1, RFC3, HNRNPM, BRD4, SNRPB2, HNRNPA2B1, PABPC1, H1-10, MBTD1, SDAD1, NPM1, MORF4L1, DDOST, DDX54, NONO, PABPC4, HNRNPH2, RPLP2, TCERG1, CBX3, CKAP4, SEC61A1, SURF6, SNRPE, SUPT16H, FLNA, SRRM2, TERF1, RPS6, RPS24, ESYT1, NOLC1, SGPL1, NUMA1, CCAR1, RPL24, LRRC59, HNRNPDL, NIPSNAP1, HSPA8, RPS8, SRSF1, NOP58, TOP2A, TARDBP, TAF5, PRPF19, RBM39, DDX21, BCL11A, SLC3A2, MRPS5, KRI1, HAX1, FBL, DEK, LMNA, UBTF, ZNF281, TAF2, SRSF7, OGT, SPEN, SSRP1, PYCR2, THOC2

Column: 41467_2023_43397_MOESM5_ESM.xlsx-Suppl_Table_5_WTvsNLS-Gene_names
Caption: Next, we examined whether ZNF5**2**  Supplementary Data 2
Genes (758): GAR1, RBBP5, MANF, CSDE1, SMARCA2, GOT2, DCD, SMARCD2, TUFM, NFIC, PRPF8, BAZ2A, BPTF, TNRC18, ZNF318, BRD7, MYH9, HNRNPL, MED18, CTBP1, MRE11, SAP130, SERPINH1, TPM3, PRDX5, TAF4, BAZ1A, NASP, EIF4A3, PDLIM4, EEF1A2, ACACA, HNRNPH3, GLS, SNRPA1, DIDO1, DNAJB6, URB1, MED22, RPP30, MATR3, ARID1A, VAPA, GTF3C5, RPL13A, ENAH, TUBB6, ZSCAN21, DDX41, MED15, CDK12, PRPF19, RPS15A, SF3A3, U2AF2, KAT2A, APEX1, BAZ1B, SNW1, SART3, TERF2, C1orf35, RPL7A, DDX17, PIP, FKBP3, STMN1, PPIB, THOC7, PABPC1, ZBTB33, SNRPG, HP1BP3, SNRPE, RANGAP1, ATP5PB, SRSF2, XAB2, BRIX1, RPL14, RBM8A, VCL, RPF2, CCT8, SEPTIN9, U2SURP, RPL8, CHD8, RPS12, DDX42, TUBB, HSPB1, YWHAG, STAG1, ATP5PO, MACF1, RPS8, SFN, EXOSC2, SNU13, SERPINB12, FLNC, SON, TOP2A, NUCLEOLIN, DYNLL1, HSP90AB1, HSD17B10, SUB1, ARF4, EIF6, BRD8, ELAVL1, NTN1, TUBA1B, DSC1, CUX1, CT45A3, EEF1G, YLPM1, VCP, RPL18A, MDH2, ANXA5, FBL, RPL35A, RPL36, ANXA6, NFRKB, SAP18, HNRNPA3, RPL4, FIP1L1, CENPF, RBM14, HNRNPUL1, GTF3C2, RBFOX1, YBX1, CCDC86, CWC22, MRPS5, MED17, RACGAP1, RPL34, TPI1, WAPL, NME1-NME2, TPR, RBM7, MED12, RFC3, SMARCA5, HIRA, SRRM2, ACTG1, CORO1B, NOP56, TPM1, LTF, RPL13, TAF9, SYNCRIP, RAD50, PBRM1, HNRNPF, ATP5F1C, GTF2E1, TAF1C, RAN, ESYT1, NPM3, SNRPB2, KMT2A, WDR82, RPL23A, PSIP1, LCN1, HSPA5, SNRPD2, VPS72, PRDX1, ACTA1, CD9, PA2G4, BUD31, AQR, NUMA1, VANGL2, CPSF7, SIN3B, GTF3C4, NELFB, MTREX, H2BC21, CCNK, MED23, TBL1XR1, MFAP1, EXOSC4, ALDOA, RPL15, ILF3, CABIN1, ZNF148, RPL10, PPIH, H1-10, HNRNPD, CLTC, RUVBL2, CRNKL1, GATAD1, PPIF, CDK11B, MRPL28, DYNLL2, PHF5A, TAF6, TXN, EFTUD2, WDR5, PFN1, SBSN, RPL29, KIFC1, ARG1, RPL18, RALY, RPS9, PLEC, HADHA, BCAS2, SNRPA, EEF1D, KDM1A, LAS1L, MED14, ZMYM1, HNRNPA1, DHRS2, PHB2, PRDX4, KPRP, PCBP1, CDK2AP1, KAT5, HNRNPC, DDX27, RFC5, HNRNPK, SERPINB3, RPS20, BCAP31, DNMT1, CASP14, NSA2, MKI67, RPP40, NR2C1, LLPH, DDX46, GTF2I, S100A9, RUVBL1, ZNF280C, SCML2, SEPTIN7, THOC6, EXOSC10, RPS23, FSCN1, ACTR5, MED8, HNRNPAB, RPS2, CEBPZ, RPL37, EHMT2, DSG1, TAF7, CRYAB, DDB1, S100A10, MRPL35, TAGLN2, LASP1, RPL11, SURF6, EPB41L3, DNTTIP1, PDLIM7, NOS1AP, TSPYL2, BOD1L1, DDX5, LRPPRC, RRP7A, MCCC1, PHF12, RBM17, HMGB1, MTA2, CTSD, DDX51, SRSF10, NOL7, ERH, CCDC12, FUBP1, LRRC59, RFC1, RPS6, HDAC1, SDAD1, SOD2, ZBTB11, P4HB, HSPA8, GNL2, HSPA1B, DPF2, RPL26L1, RBM39, ADNP, RBMX, CENPVL3, ZC3H11A, DHX15, MBIP, CPSF2, SRSF3, TAF12, AKAP8L, TAF5, RACK1, CPSF6, AZGP1, RPL3, ORC3, SIN3A, SMARCA1, PKM, MRPL47, RAB11A, FABP5, MED10, RPLP0, RBM4, SMCHD1, NOL9, RPL23, RPS14, XRCC6, EPC2, NOL11, BBX, TFIP11, PUF60, ALYREF, NR2C2, SRSF7, TOP2B, MSN, RPS13, YEATS2, JMJD1C, UCHL5, GSDMA, PTBP1, MRPL23, H2AC1, NOLC1, SLC25A5, NPAT, CCNT1, SNRNP200, RPL36A, WDR33, RBM26, KPNA2, H2AC18, VANGL1, RPS27A, TMEM109, LSM4, SSR4, PPIA, SAP30, IFI16, KIF4A, RPS17, THOC2, RPS15, HNRNPH1, ZNF524, KRT18, SUDS3, PML, KHDRBS1, RPS11, GNL3, BRD4, RPL7L1, SNRPC, SUGP1, HSD17B4, TPT1, JUP, NONO, PHB1, TRAP1, RPL36AL, SF1, RPL5, ZMYM4, KANSL3, SNRPN, CS, MRPL41, RCN2, ANXA2, TFRC, PPP1R10, TASOR, PES1, CPSF4, FAU, PNN, FLNB, ACTR8, TBP, CALR, HSP90AA1, PSPC1, PDIA3, MRTFB, CSTA, CFL1, DPY30, VDAC2, SNRPD1, KMT2B, RPS3, RPS24, RIOX1, PALLD, SMC3, PCCA, SMARCC2, ATP5IF1, PHF3, CBX3, SF3B2, MRPS34, MCRS1, VIM, RPL28, PRPF6, USP42, RPL26, MRPS15, MGA, SF3B6, C1orf226, RPL19, SHMT2, ZFR, RPL10A, MED4, ITGA3, RPS16, ARID1B, TPX2, ING2, GTF3C1, CHAMP1, SRSF1, ENO1, ZNF638, HADHB, HMGB2, EEF2, DDX3X, LMNA, RPS3A, PLRG1, DDX54, H3C15, HCFC1, DDX18, ECH1, LDHA, PPIL1, RFC4, BCLAF1, RRP36, ZC3H18, MORF4L1, DDX10, H1-1, RRS1, SF3B4, ACTN4, DNTTIP2, SMC1A, EEF1A1, CNN3, CPSF3, BRMS1, RFC2, RBM25, MIF, ARGLU1, BAG2, TERF1, ACTN1, SNRNP40, HK1, NPM1, RTN3, SRSF6, PRPF4, RPL37A, CBFB, PRPF3, GAPDH, H1-0, RLF, TP53BP1, FUS, BRCC3, MRPL24, CD2AP, DHX9, RECQL, PCCB, TEX10, WIZ, CPSF1, MAP4, OCIAD2, ATP5F1B, HSPE1, ZMYM2, DMAP1, SART1, PGK1, GTF2E2, ZBTB9, CALM2, RBM22, CSRP1, DNAJB1, THRAP3, ANAPC1, PPP1CA, PTMS, KDM5A, YWHAZ, LAMP1, MBD3, RBBP4, MLH1, H2BC15, KIF23, TOX4, HNRNPU, C11orf98, NOP58, ZMYM3, ARID2, RTN4, RPS18, EXOSC3, RPL38, RPL24, ILF2, CCAR1, ASH2L, MDC1, SNRNP70, RPS10, GLYR1, HNRNPA2B1, RPL35, XRCC5, RSBN1L, SMARCD1, CDC27, MSH2, MYL6, CREM, TCERG1, RPL6, SMC4, HNRNPDL, RNF2, ANLN, EIF4A1, MTA3, MRPL34, PCNP, SF3B5, KPNB1, SMARCB1, DNAJA1, EZR, CHERP, MPHOSPH8, SPTBN1, TASOR2, S100A11, KIF20B, PDS5A, SUGP2, POGZ, TAF1B, EHMT1, RPL32, LGALS7, RBBP7, RCC2, SPTAN1, SF3A2, TRIM28, DDX1, PRKDC, IK, OGT, ORC2, CHD3, PABPC4, CHD4, TRA2B, MSH6, MED1, RPS19, S100A8, CALML5, MAGED2, SF3B1, POP1, DKC1, CCT2, HSPD1, AHCTF1, CANX, CSTF3, UBTF, UBN1, AHNAK, FYTTD1, SMARCE1, SFPQ, DDX21, RBM10, TRRAP, H4C1, AHNAK2, PRDX3, LDHB, ACTL6A, CDC40, ACIN1, MCCC2, H1-2, TCOF1, RPS25, TGM1, EPB41L5, TARDBP, CALD1, SAFB, PRPF40A, SMARCA4, RPS4X, FTSJ3, FLNA, SMU1, GANAB, RCOR3, S100A7, RPL27, KHSRP, DSP, GATAD2B, NUDT21, EBNA1BP2, SF3A1, TGM3, RPL17, SYMPK, TAF6L, CDC5L, RPS5, NOP53, PPP1CB, KANSL2, RMP64, ZBTB35, CDK8, RPL7, PWP1, TMPO, APMAP, DDX39B, PRDX2, RRP12, RTRAF, PTMA, NAT10, SMARCC1, EP400, ANXA1, HSPA9, LGALS1, RIF1, NOC3L, NOP16, FEN1, TAF1, TOP1, YEATS4, STAG2, MED28, PPIE, RAB1A, NCBP1, ATP5F1A, HNRNPR, CORO1C, MAGOHB, RAD21, TAF1D, RPS7, HNRNPM, EPC1, SMTN, GTF3C3, PDIA6, SENP5, PAXBP1, RPL27A, GDI2, SLC3A2, EMSY, HDAC2, HNRNPA0, HSP90B1, PELP1, TAF1A, SF3B3, PC, WDR18, NCOR2, PARP1, RUNX1
